Paper: PMC10993429
Source: Rummagene, which extracts columns of genes from supplementary tables. Genes are given as human symbols even where the study used another organism, and not in the table's order.

Column: 12906_2024_Article_4431.nxml-Table_1-Gene
Genes (12): ALPK3 ESRRB WNT2B CDK18 MMP13 NBPF19 MYADM CLDN11 KLHL24 PLGLB1 SAMD11 MEFV

Column: 12906_2024_Article_4431.nxml-Table_2-RNAs
Genes (14): WTAP CLDN7 IGF2BP1 FTO YTHDF1 CLDN11 VIRMA YTHDC1 HNRNPA2B1 YTHDF2 ALKBH5 CD274 GAPDH METTL3
